Paper: PMC12540219
Gene lists read by software from the paper's tables and supplementary files (Rummagene). Names were converted to human gene symbols, whatever the organism studied; row order is not kept.

Column: 12672_2025_Article_3747.nxml-Table_1-Gene_name
Genes (6): CD276, ERBB2, EPHA2, EGFR, MUC1, MET
